Paper: PMC12880748
Gene lists read by software from the paper's tables and supplementary files (Rummagene). Names were converted to human gene symbols, whatever the organism studied; row order is not kept.

Column: ppat.1013943.s008.xlsx-Figure_S1D-Unnamed_0
Genes (12): AKT2 ANXA1 APAF1 BRK1 CLGN GTF2E1 IREB2 JAK2 LMX1B PTEN SERP1 SYMPK
